Paper: PMC12809751
Source: Rummagene, which extracts columns of genes from supplementary tables. Genes are given as human symbols even where the study used another organism, and not in the table's order.

Column: main.nxml-Table_2-patient_id
Genes (32): LOXL2 NPHS1 RPL3L WNT10A CASQ1 CAV1 IRX4 ZNF703 GIPC2 EPN3 PRG4 SPNS3 ADAMTS2 TSHZ2 HMX3 ATP10B GARIN4 FXYD4 AK7 PRDM7 ZC3H12D SYTL2 DNAJC5G SLC6A13 CLEC1B MYO18B CARD14 TMEM255B DSC3 LPA ABCC3 DMBT1

Column: main.nxml-Table_3-patient_id
Genes (33): SLCO1A2 UBASH3A GLB1L3 MSLN SCN3A SVEP1 KRT71 MAMDC2 NT5DC4 GRIN3B CDH11 FAM186A TDRD5 CHIT1 TRIM31 ABCC2 FN1 CRISP2 CBLC CMKLR1 RGMA SCARF1 TSPYL6 ZNF732 CFAP91 PKP3 STX19 TSHZ3 ITGA10 TAF1L CD109 ABCB1 POU4F3

Column: mmc2.xlsx-DSD_genes-Gene_Symbol
Genes (161): HSD17B3 DMRT1 FMR1 PTPN11 SRD5A2 SOX10 AMH FEZF1 FSHR TRIM32 FSHB NR3C1 CDKN1C INSL3 HSD3B2 WNT7A SPRY4 DHCR7 HHAT AKR1C4 TUBB3 RSPO1 FGF9 DYNC2I1 SRY TAC3 SYCE1 BBS1 BBS5 HSD17B4 DHX37 BMP4 LHX3 CUL4B MAMLD1 ERCC6 BMP15 UBR1 MID1 PROKR2 MKKS WDR11 SOX2 PROP1 PROK2 NR5A1 CBX2 HDAC8 B3GLCT CREBBP ANOS1 EMX1 POR EMX2 RXFP2 ROR2 SOX8 DHH FOXL2 ARX CYP11B1 IRF2BPL SPECC1L MCM8 SEMA3A FGF17 FGFR1 CYP11B2 HESX1 DNMT3B PCSK1 VAMP7 SALL1 CYP11A1 RIPK4 BBS7 HS6ST1 HCCS POLR3A BBS4 NR2F2 LHB BBS10 LHX1 TACR3 AMHR2 STAR TBX15 OPHN1 FKBP4 FRAS1 MAP3K1 STAG3 ZNRF3 SCARF2 AR NOBOX SOS1 KISS1 ARL6 TSPYL1 WNT4 LGR5 NSMF DYNC2H1 LEP GRIP1 SOX9 ESCO2 AKR1C2 SRD5A1 DHCR24 PSMC3IP HFE HOXA4 NUP107 LHCGR PBX1 DUSP6 ESR2 NEK1 CYP17A1 GATA4 FIGLA IRF6 HFM1 TTC8 GNRHR LEPR FGF8 TCTN3 CYP21A2 ZFPM2 FIG4 KISS1R MSH5 GLI3 BBS2 DIAPH2 WWOX BBS9 ATRX KDM5D IL17RD SETBP1 SOX3 ATF3 NR5A2 CYB5A FGFR2 HOXA13 FLRT3 WT1 FREM2 GNRH1 CYP19A1 ESR1 LHX9 BBS12 MKS1 CHD7

Column: mmc2.xlsx-Housekeeping_genes-ACTG1
Genes (790): SSR2 MRPL9 B4GALT3 YARS1 SLC33A2 PRKRIP1 ABCB10 EIF5AL1 CTNNA1 PPP2R5C UBALD1 MRPS26 NDUFB1 RNF181 PPP2R5A ATP5PO AP1M1 SAMD4B TBC1D22A SSR1 RPL34 GSK3B COX7C GPAA1 USP33 MRPL55 VPS35L UBE2J2 PPIH MRPL30 POLR2L PRDX1 TARS1 MRPS27 CD40 SLC48A1 B3GALT6 FKBP1A HSPA8 NDUFA2 PSMD1 GFUS PSMB3 CCNB1IP1 PSMD6 ABCE1 SLC25A11 ATF4 SNX12 CYC1 WDTC1 PSMB7 ATP5PF LAMP2 NDUFS5 TUBA1B RRP1 POLR2C SPAG7 NDUFB5 PPP2R5D SLC25A38 ARPC1A POLR3A RAB2B CTSD ACVR1 UBE2E2 AARSD1 HPRT1 SLC4A1AP PGAM5 CSNK2B UBE2B MRPL20 MRPL45 CRELD2 POLR2D HAX1 IFI27 USP14 HSPA5 RAB5A PRKAR1A ATF7 UBA1 ILK TMEM147 PSMG2 BLOC1S4 ACVR1B ARF4 POLR2K SSR3 PSMC5 AP4B1 USP4 PSMB2 ATP5F1B POMK MRPL27 RPSA COX7A2 AARS2 SDHB EIF2AK4 MRPL44 H1-10 STK24 CPNE1 AP3S2 CCDC125 RPL9 CCNG1 UBE2Z LDHA ANXA6 NASP PPP2R5E WHR1 UBB PSMA1 PSMA6 PSMA5 LARS2 TBCB PPIE IST1 RPS24 BUD31 NDUFA11 PPP4R1 ATP5MC2 RAB6A MRPL24 UQCRC1 USP27X ATP2C1 COX11 PPP1CA NDUFS3 SLC30A9 ABCD3 SRM MFSD11 RAD51C H2AZ1 PTMA RPS18 RPS13 SNX6 MRPS21 MRPL16 IFITM1 POLR2J EIF6 SLC46A3 COX8A CNIH1 MRPL1 AIF1 MRPS24 UBE2V1 RAB1B DARS1 MYC LAMTOR5 UBA5 PRKACA H2AX EIF4A3 SLC39A1 RPS19BP1 GRK2 ATP5F1C H2AZ2 POMP PPP4R2 NDUFB4 MRPL21 PPP2R2A RPS6 SLC39A3 ATP6V0C EIF3B RAD50 CALM1 PSMD9 POLR2E RPS5 RUNDC1 PSMG4 EIF2AK1 GNAI2 NDUFB6 DHRSX EIF4A1 ARF1 USP19 PSMD14 RAB40C PSMD11 SLC20A1 PPP1R37 RHOT1 UBA2 SRSF3 VEGFB ALAS1 SUPT4H1 DAZAP2 PPP1R7 SNRNP200 PPID SNX3 MRPL52 ARHGEF10L UBE2V2 AMZ2 SLC25A26 PSMC6 YWHAB MRPS6 WDR1 AP2A2 PSMD5 SLC25A32 PFDN5 VARS2 AARS1 ATP5MC3 RAP1B MRPL32 RHOB HDGF RPS25 UBE2M EIF3G EIF3M LAMP1 PSMD2 EIF2B3 RABGEF1 SDHC TUBB GABARAP CD81 NDUFB2 POLR2I EIF4G1 NACA2 RAD17 MRPL22 RPL35 EIF2S2 COXFA4 RAB11B BSG MRPS34 PPP2R5B RPL6 UBE2D3 CIAO2A MAPKAPK2 MGAT4B NDUFV1 PITPNM1 RAB5B MRPL37 MKNK1 UBE2G2 PSMD10 POLR2A MRPS14 SOD1 ABCF1 NDUFA6 MRPS25 NELFCD BLOC1S6 SLC30A1 MRPL10 SLC25A3 P4HB RABEP1 RRAGA EARS2 NONO PSME2 TPI1 PSMB4 CLTB POLR2G AP3M1 RPS6KB1 ATP5F1D MGAT2 PPP1R8 RPN1 OTUB1 GTF3A EIF3H ERH SLC15A4 DCT UBE2W MRPS22 FRMD8 HERC4 SDHA RPLP0 PSMG3 PSMC1 NDUFA5 MRPS16 UBC MRPS30 GDI1 CCAR1 ABCF2 GNAS PPP5C IARS2 CCNK PPP1R15B AP1G1 PPP2CA POLR3K PSMD13 ATP5IF1 EIF5B SULT1A3 MRPL36 SDHAF2 RAB14 AP3S1 PTPN14 PSMC4 MRPS11 STK25 EIF2B2 PPIG NDUFS7 RABGGTA H2BC12 PFDN2 RTRAF MRPL50 EIF3C POLR1E NDUFAF3 HSPA4 CCNDBP1 UBAP1 AP3B1 ATP6AP1 CCNL1 PGAM1 SLC35E3 PPIF AP2A1 EIF5 BLOC1S2 SLC25A44 CAPN1 EIF4G3 ATP6V1C1 RAB3GAP1 MRPL3 SNX18 RAB5C MRPS15 FARS2 RABEPK HARS2 MRPL13 ATP6V0B UBE2E1 EIF3K MRPL40 RPL8 MRPS23 PUF60 GABARAPL2 ANAPC5 NDUFB11 ATP5MG PPP2R1A EIF2B4 EIF1B RAB11A SLC39A7 UBE2Q1 HARS1 MRPS28 RAB1A NDUFS8 NDUFA12 IARS1 FIS1 RPS6KA3 MRPS7 PSMA7 UBE4B TAPBP MFSD12 CAPZA2 UQCRC2 BTF3 NDUFA8 MRPL18 SLC35A4 ELAVL1 SNX5 CLTA ABCB7 ARHGEF40 NDUFC2 NDUFB9 NME2 XRCC6 RARS1 RPS27 PPP6C ATXN2 UBE2R2 YWHAQ C3orf49 HNRNPD PPP4C SLC25A46 SNRPD2 RAB4A UBE3C NDUFS6 RPL11 SNX4 PTPA POLR2H JUND UBE2J1 PRKAB1 CARS2 UBE2NL ANAPC15 MRPS10 COX14 MEA1 ARL2 SNX13 RAB3GAP2 EIF4A2 UBA3 ATP6V1E1 ABCF3 ARHGEF11 PSMB5 RHOT2 AGPAT1 ARL10 FCER2 EIF3L MCM3AP MRPL53 RAD23B PSMD12 LTBP4 TLE5 SLC35H1 POLR2B ATP5MF-PTCD1 MACROH2A1 AP2S1 TMBIM6 CCDC90B SNAP29 RHOA CCNL2 USP7 SNX25 PPP6R2 RPL14 USP9X RPS23 MRPL46 MRPL23 ARHGAP5 SLC35B1 TALDO1 RAC1 ATP6V1D NARS1 BLOC1S1 UQCR11 ELOB MRPS35 PFDN6 MAP2K2 ATP6V1F CTNNBL1 EIF3F UBAC2 GUK1 MB GSK3A MRPL49 MRPL12 ATPAF2 UBE3A ARF5 PSMA4 NDUFAF2 SLC25A28 MANF MRPS18A RAB7A RAB2A MRPL54 PSME3 ATP5PB CANX ARPC5L ENOPH1 CSNK1E HEBP2 EEF1G RPL32 UQCRHL YWHAH RBX1 VAMP3 ARID3B CTNND1 ATF1 BECN1 ALDOA SLC35A2 SNX17 PSMF1 PSMB6 UQCC1 PPP1CC RAB18 UQCRQ IER2 ATF2 AP5M1 HGS CTNNB1 USP5 MRPS31 COX6B1 DMAC2 RNASEK RABGGTB FARSB TUBGCP2 UBE2E3 RPL41 RPL27 USP8 EIF3I SUMO3 HSPA9 GATD3 MRPL19 GGA1 NDUFB7 COX6C SLC25A39 PSMA3 RPS29 RPS6KB2 ATP5PD CENPB MRPL33 EIF4G2 NDUFA3 PRKAA1 MRPL43 HADHA CTNNBIP1 ARAF HMGB1 NME4 UQCR10 ILF2 RAPGEF6 RPA2 MRPL38 GSTO1 ARF3 RPL36AL ECHS1 MRPS17 SLC35F5 PPP1R10 RPL5 PSMA2 EIF3A EIF1 POLR3C TERF2IP JTB MRPS18B MAP3K11 ATP6V1H PFDN4 POLR3E MRPL11 PSMC3 USP25 EPCAM MRPS5 USP47 COX15 PSMD3 CAPZB RAB10 MRPL14 TUFM ARHGDIA NDUFB10 SLC27A4 RPL35A PSMD8 AP1B1 POLR2F ARHGEF7 PPP1R11 MRPL28 MRFAP1 CHFR CTBP1 NDUFC2-KCTD14 SYNGR2 CSF1 MAZ PABPN1 UQCRB UBE2D4 ENSA UBE2N CIAO2B NDUFA13 ATF7IP CAPN7 UBE4A MRPL17 COX20 MRPL15 SNX19 ANXA7 B4GALT5 NDUFV2 RPL10A USP10 RAB21 SLC41A3 POLR3GL E2F4 CSK MRPS33 COX16 REL NDUFS2 PRKAG1 HNRNPK SNX9 PSMD4 MRPL41 EFNA3 WARS2 M6PR NDUFB3 RAB9A PPP2CB COX7A2L MRPL47 SLC30A5 ARPC2 UBA52 UBE2D2 AP3D1 PPP2R3C EIF5A NDUFAF4 EIF4E2 CSTB SLC35B2 CCNH CARS1 YARS2 UBE3B ATP6V0E1 MRPL51 NDUFA9 MRPL2 NACA DMAC2L MRPL35 MRPL42 GANAB NDUFA10 FARSA ATF6 UBAP2L PSMB1 KARS1 NOP10 EIF3J ATP5MF EIF2AK3 SLMAP PSMC2 SLC38A2 NDUFB8 SUMO1 POLR1C PPP6R3 UBE2H MARS2 SDHD ZFP36L1 MRPS18C CAPNS1 ATP6V1G1 COMT SLC35E1 SMARCAL1 NDUFA7 UBE2K PGK1 YWHAZ NARS2 MRPL48 RPL26L1 AP2M1 EIF1AD GPX1 B4GALT7 HEBP1 EIF3D EIF4H BLOC1S3 NDUFC1 RPS20 MIF SLC61A1 MRPS2 USP39 POLR1D XRCC5 COX19 ATP6V0D1 ARHGEF2 HSBP1 DARS2 MRPL4 RPL30 LGALS9 PSMD7 COX5B GDI2 PPP2R2D SNX2 ZNF544 EIF2A UBE2L3 ATP6V0A2 USP16 SLC25A5 UBE2I USP38 CLTC HSPA14 MRPS9 UBE2F CCNY COX4I1 FTH1 ATP5F1A ARHGAP35 UBE2A RAB22A RARS2 USP22 MRPS12 NDUFS4 ATP5MJ
